Source: Rummagene, which extracts columns of genes from supplementary tables. Genes are given as human symbols even where the study used another organism, and not in the table's order.

Genes (67): BNIP3, TRIM11, MLKL, DNMT1, RIGI, HSPA4, TRAF2, ID1, SIRT1, OTULIN, ALK, SIRT3, USP22, TNFRSF21, ITPK1, MPG, RIPK1, TNFSF10, GATA3, CASP8, TARDBP, SLC39A7, TNFRSF1B, HAT1, MYCN, SIRT2, IPMK, FADD, LEF1, TNF, RNF31, TSC1, PLK1, BRAF, BCL2, PANX1, RIPK3, FAS, BCL2L11, CYLD, IDH2, TNFRSF1A, KLF9, ATRX, FASLG, DIABLO, HSP90AA1, HDAC9, IDH1, MAP3K7, STUB1, CDKN2A, CFLAR, MYC, TLR3, AXL, MAPK8, CD40, SQSTM1, TERT, STAT3, SPATA2, FLT3, BACH2, ZBP1, APP, EGFR
Column: DataSheet2.XLSX-S3-Table_S3_The_detailed_information_of_67_Necroptosis-related_genes
Caption: Click here for additional data file

Genes (60): CASP8, MLKL, MAPK8, IPMK, HSP90AA1, IDH1, HAT1, TNFRSF1B, RIPK3, HDAC9, MYC, KLF9, STAT3, ITPK1, ATRX, BCL2L11, SIRT1, PLK1, TNFSF10, TARDBP, SQSTM1, TNFRSF21, SPATA2, RIGI, DIABLO, TRAF2, CDKN2A, BCL2, TNFRSF1A, IDH2, RNF31, LEF1, MAP3K7, CFLAR, TLR3, EGFR, BRAF, MPG, PANX1, TSC1, SLC39A7, FADD, SIRT2, HSPA4, USP22, CYLD, OTULIN, BACH2, AXL, CD40, ID1, APP, TRIM11, DNMT1, BNIP3, STUB1, RIPK1, FAS, SIRT3, GATA3
Column: DataSheet2.XLSX-S4-Table_S4_The_necroptosis-related_lncRNA_in_OS
Caption: Click here for additional data file

Paper: PMC9465333
